Gene lists read by software from the paper's tables and supplementary files (Rummagene). Names were converted to human gene symbols, whatever the organism studied; row order is not kept.

Genes (12): GABRA1, GABRA2, GABRA3, GABRA5, GABRA6, GABRB1, GABRB2, GABRB3, GABRD, GABRE, GABRG2, GABRG3
Column: tp201364a.nxml--Unnamed_0
Caption: quantitative real-time PCR to investigate changes in mRNA for the 12 GABAA receptor subunits (**Table 4**)  mRNA expression for 12 GABAA receptor subunits in the lateral cerebella of subjects with schizophrenia and mood disordersGABRA1GABRA2GABRA3GABRA5GABRA6GABRB1GABRB2GABRB3GABRDGABREGABRG2GABRG3

Paper: PMC3784760
